Paper: PMC7156481 (part 7 of 7)
Gene lists read by software from the paper's tables and supplementary files (Rummagene). Names were converted to human gene symbols, whatever the organism studied; row order is not kept.

Column: 41467_2020_15543_MOESM6_ESM.xlsx-Data_S2_TN_iTreg_vs_Th17_5d-Supplementary_Table_2_Differential_gene_expression
Caption: To understand TN and TM responses to T cell activation (TCR/CD**2**)  Supplementary Data 2
Genes (1964): CDKL2 STIM2 TMEM38A ABTB2 PPP4R4 SLC16A9 NLRC5 HCST RTL9 TMEM132A RASSF4 KCNN3 KCNG1 ELAVL3 NSD3 GBP1 GPR174 ALPK2 ST3GAL3 ZFYVE28 CLDN14 DOK4 TPST1 SOCS2 ITGA9 CCL20 CBFA2T3 RALGPS2 WFDC2 SNX24 SLC1A4 SLA SP5 GMPR DIPK1B NRIP1 PTPRU ENOX1 NEUROG3 SPNS2 APLP1 CXCL13 MAML2 CAPG CNTNAP1 PHEX CCL25 SLFN13 OBSL1 TNNT1 SSH1 KCNK13 SESN1 IL1R1 PAIP2B P3H3 ADCY1 ANO6 TINCR ESR1 A2M EPOP GCNT4 CLMN SYTL2 CHST12 TTYH2 CXCL12 GOLGA8N RASGRP2 ETS2 RNF175 IL7R IFT81 ID1 AGAP1 PTPRH KIAA0040 TSPAN9 ABTB3 ANXA3 ETS1 COL16A1 SLC30A4 SPRY4 CAVIN1 NTRK2 PPFIA3 GPCPD1 MBTPS2 ATM CASKIN2 ITGAD RAB37 EPHA10 ABCA1 HMGB3 PRDM8 DBNDD2 FASN PBXIP1 PIK3C2B FGF2 USP43 CCDC78 COL4A4 PRG2 GABRQ FZD4 RNF32 ACVR1C PPIL6 PIP5K1B PITPNM2 AGFG2 MPZL1 DHRS3 TMTC1 RAB40B EPHA3 DTX3L ME3 SEC24A SRCIN1 GPR101 ACSM1 SLC35F1 INA PLEKHA4 SDC2 APBA2 RABGAP1L CYB5R2 IMPA2 KLHDC8B S100A14 LGALS9C IFT22 KIF1A BAIAP3 PTGER4 NME9 FAM161A DCT AMN EDAR CCR6 TRIM47 BCAT1 ESRP1 GLTPD2 OSTM1 CLEC4F COQ3 PLCD3 COTL1 IL31RA IFT56 CD7 KIF9 ENPP3 CD226 CCDC92 C16orf54 CLIP1 GBP3 CARD14 FOSL1 PIK3R1 TRIB1 SHB CACHD1 GNG8 FCHO2 AK7 HCAR1 DRC4 PLTP RHPN2 PLEKHA7 RHEBL1 LCA5L TMPRSS9 IL7 TCTN2 RCAN2 CYP1A1 USP18 PAK3 ABCA10 LDLRAP1 SAMD3 RHOQ ART3 CCR8 MYO10 SLC25A53 FSTL3 JMY WWC1 LRP2BP MAP7D2 FSD1L KCTD15 RASAL1 PNMA2 NUP62CL KCNH6 COPRS SLC14A1 GLI3 L1CAM CTH GLI1 ZYG11A IL31 ZNF219 BMAL1 SLC6A12 GCLC CDC42BPA INHBC TNFRSF14 JAG2 VPS39 GLIS2 GAL3ST1 MGLL SHISA9 GH1 FDXR NR4A1 NTN5 BICD1 FOXP4 ADAMTS14 CD84 C3 IFIT3 CAMSAP3 MAPK8IP2 CARD16 ZNF396 CD58 SPATA6 B4GALT4 PROZ DIPK1A PTHLH HABP4 ACKR3 COL4A3 ANKRD44 FURIN KIAA0513 CHI3L1 DACT1 CEBPA LSP1 PRLR HS3ST3B1 CFAP44 PLEKHA1 MTSS1 PTAFR PLA2G4D IL13RA1 DBNDD1 ACBD7 CGN LSS SIPA1L1 SLC4A5 ZNF385C MEST DUOX2 WASF3 HBEGF ELOVL7 C2CD4B YAP1 B4GALNT1 CHST3 NOG CHI3L2 MOV10 RNFT2 SPTBN5 CKB SPIRE1 SYCP2 EHD2 IL2RA MTCL2 METRN LIFR NPAS2 RAB6B RGS11 ERVH48-1 CYS1 CTSW SLC9A7 NT5C3A RAB32 RBM47 MRPS26 MLANA DUSP10 SLC28A2 STARD13 LRRC25 ITGA3 PRAG1 PYGM STARD8 MAN1C1 TSPYL2 SMARCA2 HID1 PECAM1 MYO7B SHANK3 IL18R1 PCSK4 SLC9A9 PRRG4 P2RX1 DHRS9 ASIC4 SOX8 NRXN2 F2RL1 IL22 CHN2 APOD EGR3 BASP1 GCK MRGPRX2 PLCH1 WDR93 UBXN10 LYN RHBDL1 DBH C1QL1 LYPD3 TTC28 B9D1 TLCD3B AOX1 RNF213 RFX8 DENND11 IMPG2 SCG5 ARVCF IKZF2 GPX3 RGS5 BNIPL ADGRB2 DERL3 ACE SEC61A2 C2CD4C LRRC8B GLUL RAPH1 FCRL4 LYSMD2 CDR2L TBC1D4 CYSLTR2 FAM171A1 PLAAT4 FTL VANGL2 STRADB TRAF3IP3 IL12RB1 ZNF711 DYNC2H1 IKBKE GIMAP7 EDA ZNF585B SLC14A2 MISP3 RNASEL SLC25A4 HKDC1 CSGALNACT1 GATA3 DSP AIM2 CD74 GUCA1B ZCCHC12 CPQ TENM2 LDHD MOCOS TIAM2 NR4A2 CRIP2 HCK MCM4 APBB2 NCKAP1 CEACAM19 CORO1C RIN2 TMEM175 RUSC2 ATF3 H3C6 DGAT2 MARCKSL1 BCL2L11 KRT72 CCR10 SLC35F3 STX12 CCL4L2 WWC2 RHBDF2 PPIF SLC38A5 PLPP2 NELL2 MANEAL GSE1 ASPHD1 HS3ST2 ALG14 RYR2 SLC28A3 DMD LPXN SLC17A2 DRP2 ENKUR PYROXD2 FLT1 NFKB1 ANKRD65 TLR5 ABCC2 NEB SH3PXD2B NAV2 CD96 AKNA MATCAP2 HIBADH B4GALNT4 COL15A1 RASL11A SERPINF2 DPYD LAT CPNE5 THEMIS FGF19 EPHA2 CTBP2 PDGFRB MBNL3 JUNB ADAM11 ARHGAP18 CATSPERB SH3BP4 CRLF1 KCNC3 CD38 AUH MID1 LY86 CDK18 MIOX GLT1D1 RGPD2 RASA4 LRRC49 MYOZ3 ZNF704 ENKD1 DMC1 VMO1 BMP2K PTPRS STAT4 GSTA4 SNORC TSPAN13 NOTUM C3AR1 RUBCNL BMP8B TLCD2 TYW1B NETO2 NAMPT TNFSF15 GLIPR1 COL6A3 SIM2 CCL5 EDA2R OCSTAMP CTNNAL1 EFHD1 SLC26A11 CEMIP2 GPR161 UBALD2 DLK2 SDC1 CBARP AKAP12 SPACDR LFNG SERAC1 CACNA1C COCH L3MBTL3 GPRIN3 TMEM213 KCNA2 ZCCHC18 GRHL3 TCF7L2 RHEX S100A6 KIAA1671 TNIK CLEC16A PIK3AP1 GPR179 C4BPB MANSC4 ARHGEF3 SMARCA1 NOD2 SACK1H TLDC2 VWA1 KCNJ14 INSL3 MAPK8IP1 ADAP1 SIGLEC9 TNFSF11 LYST ENDOD1 HLX ATP6V0A4 ZPBP2 EVI2B PLEKHH3 LAYN CENPV PHKA1 POLR1G LRP4 SERPINA10 LSMEM2 FHL3 BHLHE41 ABCG1 PALLD IPCEF1 VAT1L ADA2 CDH24 LIPH LAMP3 HYCC1 UPK1B SYN1 RNASEH2B ERICH2 ENPP6 TNFSF13B LCP2 JAK2 PTGES PKD1L3 CFAP263 IFNL3 TBXAS1 SCML4 PRKCB SAMD9 SLC16A1 MYB HPGD KAZN PDE6G CSF3R RAB3B PELI1 HDC PEG3 SPRY1 GPR63 GPR55 FAM117A NBN ITGAM LAMC1 KCNH2 COXFA4L3 EXPH5 RBFOX3 NKD1 ECHDC3 PC BTG3 ELFN2 HRH2 SLC22A4 NSF NAPSA PGM2L1 EEIG1 DRD3 BATF3 EPB41L1 NDUFAF8 THNSL1 EEF1A2 DRICH1 MAPK15 BCAR1 H2BC11 TMEM52 SKAP1 ITM2A MORN1 ADAM15 GBGT1 CTSV EOLA1 RBPMS TGM2 RNF112 CD27 C12orf75 TNFRSF19 NPR2 SPAG4 FLT3LG NLRC3 GYG1 POLN STEAP3 CABP4 HHIPL1 TMEM209 TIMP1 HS6ST1 B4GALT2 NPHP1 CTSK WDR19 FLT4 EOLA2 KLF2 PLPPR2 IQSEC2 EIF3L TCF15 APOBR FMOD KCNQ5 CLIC2 ASAP1 KANK3 OSCP1 MET ATXN1 TNFRSF8 NLRP3 JPH3 APOL3 RASGRP1 EVI5 SNRK LARGE2 SYNE2 TFPI GPR34 INSC CAB39L EDARADD MEGF6 RTP4 ZNF296 RET PHF19 H3C8 PXDC1 ST3GAL5 EPSTI1 SELPLG LAPTM4B POPDC1 CD82 DAZL MORN4 PCSK5 TRABD2A ZMYND11 PLS3 IL26 PDE7B TMEM139 EFR3B CD86 CRB1 SLAMF7 PGBD5 TBX5 EPAS1 SFN TIFA KLHL23 ALOXE3 ZACN HK3 HAMP WNK3 ITGA10 ATF5 KYNU RHOB VAT1 EBF2 S100A2 MTX3 GK CACNA1B SYNJ2 XXYLT1 NLGN2 ETV5 PSD3 OTULINL NPC1L1 NEK11 GATM C5AR1 COL24A1 BAIAP2L1 PTER GJA4 PMCH PDE4A SCN4B ARHGEF10L CFAP43 PPM1L UNG TIAM1 AKR1C1 SLC38A4 FKBP11 ARL4C HES7 TIPE3 GRIN3A SCLY IL4R TNFRSF21 NIPAL4 ASPRV1 CXCR5 NBPF20 MCTP2 EVI2A FXYD7 MFAP3L DOCK4 SGK2 C9orf72 KIF26A TBC1D12 TMEM231 SELENON CLDND1 SLC22A1 ANK1 GFI1 BLVRB YBX2 SMAD3 NLRC4 NKD2 COL6A1 GPR142 ZNF239 F12 CHIT1 ARHGEF1 IGFALS KLF4 TANC2 CMIP ALDH1A2 DIRAS1 CLBA1 NLK SESN3 FAM222A SAMD9L PTPRJ MAPRE3 HSD11B1 MYO1E RAB7B SPATA33 SLC9D1 CACNB2 LOXL3 PARD6G KDM7A CASP3 AZIN2 ADCY5 PTPRC BCL2L14 PKIG TREM1 LRP11 IL1RAP NKX2-5 SLC35G6 AREG PLPP1 WIPF1 PLPP5 GNPTAB FCGRT VAMP5 ANGPTL2 GPHN S100A4 KLHL4 IGF2BP2 FGFR4 SLC39A10 CABP1 IGFLR1 STEAP1 CDH1 DOCK6 PRF1 NUDT18 B4GALT5 ANK3 PTK7 EEF2 C11orf24 HAGHL SLC39A4 ANKK1 CNTN4 CCND2 ABHD17C FUT3 IKZF4 ILDR1 SLC6A13 SIRPA CRACD KLRD1 CD24 NPW RHOU CYB561 TNFRSF4 SV2B FAM20C CD101 PAPLN MAPK11 PARP12 CEL NUDT11 FAM194C SLC37A1 PRSS23 DNAAF11 CDK2AP2 TIMD4 BAAT NPTX1 LRRC8C EPG5 MT1E MAGI1 KCNC4 PTCH1 CEACAM21 PFN2 RAMP1 CCDC141 CASP4 C4orf33 NPBWR1 LAMC2 EPHA1 S1PR1 H4C9 IFNAR2 CRACR2A B3GNT3 DNAJC12 SYNGR3 ARHGAP29 FBXO2 LGALS3BP RUNDC3A PHTF1 ITPKC NOD1 SPRED3 SOX2 RIPK2 CATSPERG STAP1 UPB1 DUOX1 SPATA18 ANKLE1 DECR1 ATP6V0A2 SEZ6L2 SLC12A2 UXS1 VANGL1 LRG1 MEX3A RAB4B DTX1 CDCP1 DZIP1L PDE4C SNCB HMCN1 FNDC9 INAVA PNP LAMA3 ZDHHC11 SLIT1 C1S NECTIN2 NOVA2 MRAS PCDH1 NR6A1 CDH23 MZB1 SLC2A9 TNK2 TMEM130 IFNL2 TJP2 SLC35F2 PRDM5 TRPM2 GYS2 KLK1 EPHX2 CDC42EP3 JADE3 MAST1 DMGDH RASGRP3 SGIP1 FEZ1 PRDM11 LTBP2 SIRT1 TRANK1 NR4A3 CCR2 RERE DRC2 DCAF4 CHST15 ALOX5AP RSPO4 CLIC3 MTCL1 SNX20 LRP8 ZNRF2 SUSD1 CAVIN3 TEK FOXP3 SAR1B TOX2 SIGLEC12 ZFHX3 PPP1R3F ALK NRROS MLLT11 STON1 WNT10A RALB FJX1 SORBS1 DLG3 PRICKLE1 PCBP3 TRPM3 FAM53B AGTPBP1 ABCA6 SPON1 CCL3L3 GRIP1 RAB19 SH3RF1 BCAR3 MYL9 ALDH2 PTPN22 LRP1 C19orf81 FOXB1 CDKN1A PPM1J ADGRA3 STXBP4 DUSP9 NUDT8 OPLAH TMEM108 ISM1 TP53BP2 FUT8 GPX4 APEX1 FGR CITED4 NHLH1 EFNA1 SMTN FASLG IKZF3 MMP9 AQP9 KBTBD11 SHMT2 ASL TYRO3 AOAH LIPG TOX RBMS1 ENC1 EEIG2 TRMT9B PAPSS2 STK17A LYZ IRF5 KLHL42 TNFRSF13C TMEM44 UBE2QL1 TULP3 GADD45G CDC14B VASH1 CDR2 SARDH TBC1D9 TCF7L1 APBA1 FBLN7 CD8B PCGF2 CD79A C4orf50 SCAI GRIN3B ZNF496 QPRT DSE CDC42EP1 SELL TSLP SVOPL CDKN2C CPT1A APOE ARSD MYH6 CXCL8 GLB1L TMEM65 CD33 LAMB3 DAPK2 SERPINA1 TNFSF10 GBP5 ZNF480 MT1G BACH2 CES1 GNG4 PRKAA2 PIK3CG ODAD1 NKPD1 CSF1R DMKN WFDC5 ANKRD20A1 ANKRD26 P2RY1 TUBB3 SAMSN1 IDUA VGF TNFSF14 IL6 ASB9 RGS1 TUBB2B GCLM SERPINB1 SNX9 NTNG2 CDKN1B CAPN5 WNT1 PALM3 PLOD2 CTTNBP2 STMND1 TFR2 TESC MGAM DDIT4L ARHGAP23 ODF1 SMCHD1 CPOX ID3 DMRT1 PIP4K2A ANKRD6 DBN1 SEC14L3 CPLX1 NDST1 TMEM8B TRIM7 SLC2A4RG DAAM1 XAF1 SLC2A4 RYR3 P2RY14 CALCB SPTLC3 STIMATE DUSP6 SLC39A8 H2BC15 DMTN RIMBP2 CCER2 UBE2L6 SUCLG2 ANG IRF8 CNGB1 ZMYND8 HPX MMP14 PABPC1 ZDHHC1 PGGHG INSIG1 KLHDC10 GFOD1 SREBF1 OSBP2 KIAA0319 IGF2 POPDC2 PALM2AKAP2 GRAP2 TFAP2A CIP2A ITGB7 BBOF1 DEPTOR SAMHD1 ADAM9 SP140 ARMC2 SHTN1 AFDN NEBL TRIB3 SIGLEC10 DIS3L2 COX6B2 TMEM131L PRKACB KLF7 PIK3R5 GDPD3 GNA14 PLCL1 PLXNB3 RBM44 SHC2 HVCN1 ACSL6 TMEM200A ULBP2 LGALSL HIPK2 PPL PDGFA LPP SMCO2 GLDC VPS54 LAG3 NHS GCNA TG DPY19L1 MIPEP ELL2 HOXB2 APOL6 AKT3 TMEM278 KIRREL1 TMEM236 ZNF280C CASP1 SUSD4 RAB3IL1 RPLP0 MNX1 CYP3A4 PM20D1 MAP1B MUC20 DNAJC6 TASL APBB1IP KLHL31 SPART CCR5 TXNRD3 RXRG COLEC12 SGK1 ARHGAP22 PMEPA1 NYNRIN OSMR CCDC13 ASB2 CFAP57 INSR CD247 CYBB C2orf66 BEND3 FLRT1 OSCAR YPEL4 LBH ASPNAT ACTN1 AQP1 PHLDA1 SH3GL3 TAGAP VPS37B LMCD1 TTN TULP2 IL1R2 ZNF121 COL9A2 CMTM8 CFAP45 NTRK1 PTPDC1 MYOM1 ARG2 NTN1 CMTM4 ELOVL6 GLB1L2 CYP27A1 ADAT2 RTN4IP1 ZNF471 SCARB1 EOGT PKN3 LY96 ANKEF1 SBK1 HYAL3 VAV2 RAI14 PDCD4 INKA2 IL17RC USP15 POU2AF1 IRAK2 RAB11FIP1 IFI27 RPP30 CCRL2 IL21 CFD LRRC27 TRPC1 NPAT IL17RD TRIM2 SERINC2 SLC7A11 ITM2C FKBP7 KLF10 NEXN DENND5B STOM PYHIN1 S100Z MMP10 H2AC25 ITPRIPL2 SYNGR1 H2BC5 SLIT3 GBP4 SRC HTR6 RCN3 SCN3B BCL6 JAZF1 NHSL3 DUOXA1 TSPAN3 PDGFB FMNL2 VGLL4 FFAR1 CASZ1 CEND1 MBP ABCA3 SLC7A5 IGFBP6 TRAT1 PAG1 H2BC12 PLXNC1 AFG2B MYH15 ABI3BP FHIT PNOC DYRK3 CACNA2D2 FYN MYH7 HES1 SPINT1 PRRX2 RARRES2 CETN2 NACAD NCOA3 RGMB TRAF3IP2 FNIP2 NACC2 C16orf46 MMP19 AURKC SPAG6 IL23A CFAP58 KHDRBS3 HMSD ADGRE1 INPP4B WDR35 PCSK1N FDX1 DCSTAMP CASK PRKAR1B GMFG TRAK2 EGFL6 CDC42BPB ADM5 MINAR1 SAXO5 ZFP92 COL5A2 POGLUT3 PRG4 NIPSNAP3B LRRC8D ATP8A2 PKD1L1 ZNF382 PLAUR OAS3 RAC3 DUOXA2 HOPX PSTPIP2 ICAM5 TBC1D16 IL15 AFAP1L1 ARMC12 FNDC4 ABLIM2 RASGEF1C ADPRH PLA1A LAMA1 CRISPLD1 XYLT1 CAMLG TPD52L1 PARP15 FOXA3 GLB1L3 CORO2B PPP1R26 ANGPT4 CSNK1G3 MSH4 UTRN LDLRAD4 ADCY4 PREX1 FOXO6 ITPR1 SOX5 BRD3OS PGAP4 HOXB9 CFAP53 ENAH OXNAD1 TNFRSF1B TNIP3 CASS4 NCF4 STIMATE-MUSTN1 ITGA4 LHX5 NGEF ATP8B4 MMRN2 ITGAE ESR2 NEFL TNFRSF18 ETV4 CORT FOSL2 GPC3 WLS ATAD3C PIK3IP1 RORC IL17F PTGDR2 MGAM2 PANX2 SLC4A10 GPR176 SLFN12 RFLNB GAREM1 SULT1B1 ASTL IL23R GALR2 GOLGA8R HES2 ST6GALNAC3 CCDC169 VSTM2B NTRK3 ABCB1 SYTL3 KCNT1 DPYSL3 PRKCH MATR3 REM2 RSPH1 GALNT5 SOCS3 TRAPPC5 S100A9 LCT BCL2A1 CCDC3 SLC32A1 COLQ SYTL4 RBFOX2 CRIM1 RORA STXBP1 LZTS1 ARRDC4 MAP4K3 PTPN14 TNFSF12 PCTP PCOLCE2 RNF217 ZFP36L2 SPARC ATP7B SMPD3 CALD1 H2BC21 INPP1 RAB8B MEX3B CD83 ITGB4 JAG1 SLC45A4 HYLS1 DDX60 IFI35 PERP TEAD4 PIMREG BBLN CXCR3 PLB1 LGALS9 ARMH4 SLC5A11 TNFSF4 DPF1 SLC16A2 DDN ERMN TEX29 RUFY4 DGKA PARP9 LRRC10B SCRN1 SPRED1 CERCAM CYP2E1 GJA3 JAKMIP3 ULBP1 TSPAN15 RNF144B TLR2 ECM1 BEST1 HOXA1 BTN3A1 NME4 ZNRF1 HES4 SYNE1 CRADD ASCL1 SLC16A11 MEOX1 KIF5C GPAT3 AGBL2 TDRP ZP3 UBAP1L PRR5 MPP3 PTPRK HPDL CYLD SNTB1 ATP6V0A1 RSBN1 MAPK12 ARHGEF37 YBX3 TCFL5 SH3D19 RAB13 LINGO3 CA14 SLC26A4 OXCT2 PLCG2 DNAH17 SH2B3 SH2D1A EML1 CCDC30 PROC C6orf132 PHTF2 DOK6 SPINT2 EPHA4 APOC1 PGAP3 GAD1 SIRPG IL18RAP LRRC39 NEK7 TRNP1 NCAM1 TEX14 NMU LARP6 WDR64 QPCT PLAC1 ZG16B ELAPOR1 IFT88 TMOD1 PRXL2C WNT9A HDAC7 RAPSN CACFD1 ALDH4A1 GPRC5A TMEM121 PAX2 ALDH1L2 DOK3 ADORA2B MYCBP2 POU4F1 IGF2BP1 HAVCR2 F10 AKAP5 ACSS1 TSHZ3 PLXNB2 MICAL2 MYBPC2 ATP12A CALHM2 WHAMM NUMBL TPMT SYBU PAPPA2 NSMCE1 TTLL7 SH3KBP1 CCPG1 RASGEF1B ABCA9 SEMA4G UEVLD PARP14 KIF3A DMPK LRP2 TXNDC17 BARX2 CD200R1 ACP3 GJB6 KCNK1 DLEC1 SIAH3 SMAD9 ADAMTS17 CFAP96 ADRB2 LRRC66 ITSN1 BLVRA RHOBTB3 GCNT1 AP3B2 PLEKHG5 ARMCX1 JDP2 GEM MAPT ANXA1 DOK5 CHD7 DACT3 ATP2A1 HERC3 MLF2 APOBEC3H CYP4F3 S100A3 LUZP1 KDM1B FXYD6 ITGAX HDAC5 WDFY1 BEGAIN NFU1 ESYT3 HLF EFS MEIOC PRSS16 GALNT9 IFNGR2 MYH3 RIGI HEATR5A LY6E PVR CUX2 PTGER2 GOLGA8M MORN2 CTLA4 PYGL DCXR GNAI1 SP8 UCP2 PHACTR2 CCDC50 EPHB6 COL7A1 PEG10 CCR3 RIN1 REPS2 EPHB4 STK17B RCOR2 FSCN1 RNF157 ARMC9 SPSB1 RIMS2 PLXDC1 ZMYND10 MGAT5 CDC14A FAM110C GPR137B IL10 DENND3 CPNE2 THAP9 ZNF80 PLIN1 SUOX CLTCL1 SPRY2 SLC6A15 DDX60L QRICH2 PDE3B PPFIBP1 KLC3 DNASE1L2 AMIGO2 SPOCD1 AVIL WHRN MOB3B ANKRD55 TGFBR3L ERRFI1 SFMBT2 CCNA1 CASP10 ZSCAN5A CHAC1 CYSLTR1 TTLL11 ARHGEF25 BRSK2 KIAA1549 ANKRD18A AMOTL2 ABCA4 GPR68 CYRIA INPP5J EFCAB5 ZBP1 EZH2 SHISAL2A ZNF441 LIMS1 MYO18B ZBTB18 PIK3R6 CARMIL1 ACP5 LRIG1 RPS6KL1 KALRN SPTBN2 DOCK3 TUBB4A BMAL2 MMP28 ATP6V0D2 SLC13A4 MAMLD1 OAT CLEC2D ADAMTS20 HEG1 GRM1 DLL1 CCL18 CLU AOC3 EIF4B CEP97 MLKL CEP112 ADCY9 DGKG INPP4A AOC2 CPA4 SPHK1 FBXO17 BTN3A3 IMPDH2 TLE4 CRABP2 DNAH12 PPID CEACAM1 CKAP4 IFNK RIN3 GAL SNX33 E2F2 PIANP CA2 DNAJB1 SERPINE2 ZSCAN2 CHN1 KIRREL2 KLHL22 FZD2 CABLES1 RTN4RL2 IL9 FERMT2 P2RY10 CTNS TRIM24 WNT10B ZNF843 PIERCE1 FAM13A H2BC9 MT1H CD22 PLSCR1 GCSAML FAM110B TMPRSS6 PARM1 DNAH14 RASGEF1A NRP1 BCL9 MYPN FBXO6 PTCHD1 LAMA4 GBP6 H4C8 STAT1 ZNF334 FAM89A CHIC2 PTPN13 MCAM SUCNR1 CLNK WNK2 GNPNAT1 ASAP2 COL8A2 PLEKHA6 PDGFRA RASSF8 KLHL25 PRR36 AMACR GPR15 RAB30 TMEM178B LOXL2 PTGIR BST2 IL17REL ANTXR2 VAV3 CHST7 ANGPTL6 CASP7 CERKL WIPI1 DCBLD1 ALKAL2 FES EBF4 OSM ITM2B SDK2 CA6 RDH10

Column: 41467_2020_15543_MOESM6_ESM.xlsx-Data_S2_TM_iTreg_vs_Th17_5d-Supplementary_Table_2_Differential_gene_expression
Caption: To understand TN and TM responses to T cell activation (TCR/CD**2**)  Supplementary Data 2
Genes (80): RASL11A PRR5 PIP5K1B DIO2 HEG1 GALNT1 CFAP57 HIF1A CDK18 IGSF3 IL1R1 EGR2 ABHD17C PITPNC1 ATP6V0A4 ZNF704 ANK1 RBM44 PRG4 HRH4 TTYH2 FZD7 LPGAT1 MYO3B MCTP2 KLHDC7B RORA TRPS1 NKIRAS1 IL22 HOPX TIAM1 RCAN2 IFNG SUSD4 XIRP1 ALKAL2 KCNA3 SOX2 MMP12 KDM7A SMIM20 GATA3 PSD3 TLR2 ILDR2 COL5A2 GAD1 EGLN3 PTGIR DSE HAS2 KBTBD11 ADAP1 SOX5 PLEKHA6 IL21 IL26 PTPRK BMP1 DGKG IL31RA CAVIN3 CCNA1 MAFA LYN AHR GPR35 DPY19L1 S100A9 RUBCNL GPA33 CCDC71L WWC3 C2CD4A TGM2 CRACD MOB3B GRHL3 SLC35F3

Column: 41467_2020_15543_MOESM11_ESM.xlsx-Data_S7_resting_pseudotime-Supplementary_Data_7_Pseudotime-associated_genes
Caption: at the beginning of this trajectory expressed high levels of naïve markers (e.g. SELL, CCR**7**)  Supplementary Data 7
Genes (60): LGALS1 TIMP1 FGFBP2 ELOC MT-ND4 GZMK CTSD TXNIP GZMH ANXA2 HLA-DRB1 HOPX IL32 LTB CTSB S100A4 LGALS3 CSTB S100A11 GZMA GNLY NKG7 TMSB4X RPS26 LRRN3 MYC GADD45B TXN RPS27L CD2 IRF1 HLA-DPB1 SELL PRF1 FTH1 ANXA1 ITGB1 MT2A LYAR CD74 FTL GPX1 ID2 RSRC2 CCL5 C1orf56 CST7 MT-CO3 CXCR4 CCL4 ID3 CMC1 MYO1F PSAP S100A10 CDC42SE1 PASK MT-CO1 HCST KLRB1

Column: 41467_2020_15543_MOESM11_ESM.xlsx-Data_S7_Th0_pseudotime-Supplementary_Data_7_Pseudotime-associated_genes
Caption: at the beginning of this trajectory expressed high levels of naïve markers (e.g. SELL, CCR**7**)  Supplementary Data 7
Genes (231): GNLY GZMA CTSH TMEM273 IFI27 AQP3 TAGAP COXFA4L3 IRF8 ZNF331 CCL4 FUT7 TSC22D3 LMNA ZBED2 TNFSF14 ZC3HAV1 FOSL2 LAG3 H2AC6 MT2A IFNG SLC2A3 LGMN ETS2 BICDL2 HSPB1 RGS1 HOPX HERC5 SESN3 PLAAT4 MAF GBP4 DEPDC1 CALD1 RGS16 H1-0 NKG7 CYP1B1 CD69 ZBTB32 ANKRD37 ACTB HSPA6 NFKBIA KLF2 GNRH2 PPFIBP1 FOXP3 PALLD ARRDC3 BHLHE40 FTH1 PASK CCL5 CD59 PTMS IER3 BTG2 CCNB1 PLAC8 TPRG1 SLA RTKN2 ARG2 CALHM6 CD68 ID3 HILPDA ITGB7 LTB LTA GADD45G H1-1 IL17F IL1R2 SAT1 MT-CO2 IGFBP6 PPP1R15A GPR155 HLA-DQB1 SOCS2 BIRC3 IL17RB TNFSF13B IFITM3 TMPRSS6 TNFRSF18 SOD2 PMAIP1 ADM DUSP4 HSF4 ITGA4 PGM2L1 MT3 DNAJB1 IL2 TIMP1 GATA3 GNPTAB ISG15 HSPA1A PIK3R1 ERN1 TIGIT DUSP5 HLA-DPB1 ATF3 EPAS1 CSF2 IFIT2 GADD45B GCH1 IGFBP2 NAPSA MXD1 CD40LG CLK1 CD27 FGFBP2 JMY ARL5B MAGEH1 DNAJB9 RSAD2 GZMB PLK1 CXCL10 CXCL8 CTSW LRRN3 REL FAM43A CYSLTR1 GLUL IFIT3 DUSP2 MT1E PHLDA1 CYB5D2 DUSP6 CCL3 ICOS RRS1 CD70 OASL DRC9 PTGER2 HSPH1 CCNA2 CD200 HSPA1B PELI1 BBC3 TNFAIP3 MZB1 ZFP36 H1-5 HLA-DRB1 HLA-DRA HSPA5 KLRB1 GZMH BEND5 CCL3L3 SERPINH1 H1-4 CDKN1A SELL CAVIN3 PTGER4 HMGN5 TNFRSF4 CLEC2B ITM2A HAVCR2 LAYN MYC IL4I1 PRF1 HLA-DQA1 CD109 MXI1 JUN SPRY1 G0S2 GZMK STAG3 MT-CO3 GPR183 TNF TNFRSF9 HBEGF BATF3 CXCR6 IGFBP4 PRDM1 RGCC ZFAND2A ASPM PIF1 MDM2 TRIB3 LGALS3 DNAJC12 NRN1 IL7R H2AC20 CTLA4 ID2 IL9 BAG3 CSF1 ZFP36L1 ANXA1 IL23A RORA IFIT1 OSM RGS2 CITED2 ITGAX PTGIR H4C3 GADD45A FBXO32 H1-3 LIF

Column: 41467_2020_15543_MOESM11_ESM.xlsx-Data_S7_Th2_pseudotime-Supplementary_Data_7_Pseudotime-associated_genes
Caption: at the beginning of this trajectory expressed high levels of naïve markers (e.g. SELL, CCR**7**)  Supplementary Data 7
Genes (237): CCL3 DUSP2 TNF CCNB1 CCL5 S100P TRIB3 IFI44 RGS1 MT1E CDKN2D HSPA5 MAOA LGALS3 CSF1 MYLIP USP18 CYSLTR1 RTKN2 ACTB GBP4 UPP1 RGS16 MT2A SELL H1-3 IL7R MDM2 GNRH2 MT3 IFI27 H1-0 HLA-DRB1 RRS1 ANKRD37 IGFBP2 DUSP4 NAPSA IL4I1 CCL4L2 G0S2 HERC5 DNAJC3 LMO7 FBXO32 PHLDA1 TNFRSF18 TESC AQP3 PNOC KIF14 GZMH BCL2L11 TNFRSF1B H4C3 ISG20 DNAJB1 ANXA1 MZB1 DUSP5 ZNF331 HILPDA TAGAP LPAR6 GNLY OASL HLA-DQB1 IFIT2 AKAP12 NRN1 RORA ADM FOXP3 MAL SLC2A3 NKG7 ZC3HAV1 AHNAK SAT1 IER5 HDIP1 CD69 TXNIP FTH1 TSC22D3 MAF PTGIR CLK1 SPRY1 NCOR2 PRF1 ZFP36L1 RAB13 ZBED2 BTG2 RGS2 IFIT1 TNFAIP3 ICOS PRC1 MXD1 RGCC CITED2 NABP1 PPP1R14A BEND5 LIF NINJ1 PLAC8 PALLD IFI6 ANKRD55 RSAD2 FGFBP2 ZBTB32 ID2 DNAJC12 IFIH1 GBP5 HLA-DQA1 HSPH1 BHLHE40 DYNC2LI1 HMGN5 VIM PLIN2 MXI1 CTSW CD40LG DACT1 MX2 SOCS3 CLEC2B AIM2 BATF3 SLA BIRC3 PRDM1 TIMP1 PGM2L1 GZMB ARG2 BBC3 SESN3 DEPDC1 PTGER2 GLUL MT-ATP6 ID3 NFKBIA CCNA2 PMAIP1 KNL1 CYP1B1 SOX4 CD59 HSPA1A GZMA CALD1 MT-CO2 HSPB1 CAVIN3 MT-CO3 GADD45A CALHM6 ZFP36 DPP4 TIGIT PIF1 KPNA2 OSM HSPA1B THY1 GADD45G DUSP6 IL1RN TMPRSS6 LAG3 IFITM3 EXOC3 IL1R2 ISG15 ADAM19 PIK3IP1 TNFRSF9 TNFRSF4 HLA-DRA MT1X IL13 PLK1 HLA-DPB1 PLAAT4 RCBTB2 JUN PTMS EPAS1 H1-1 TNFSF13B CTLA4 H1-5 IER3 KLF2 TRIM22 UBE2S TRAT1 IL9 XAF1 CDKN1A CD74 TPRG1 IFIT3 ITGA4 TNFSF14 DNAJB9 ITGB1 SGO2 HOPX FAM111B ASPM ETS2 LTB HLA-DPA1 LTA NFKBIZ CYB5D2 DRC9 ATF3 KLF6 CD70 DDX60 CSF2 PTPRN2 CCL4 GADD45B IFNG TNFSF10 CTSH

Column: 41467_2020_15543_MOESM11_ESM.xlsx-Data_S7_Th17_pseudotime-Supplementary_Data_7_Pseudotime-associated_genes
Caption: at the beginning of this trajectory expressed high levels of naïve markers (e.g. SELL, CCR**7**)  Supplementary Data 7
Genes (222): GNRH2 NCF2 CCNB1 FRMD4B SERPINH1 G0S2 CCL5 HLA-DRB1 TMEM273 CYSLTR1 GATA3 HSPA5 IL21 IL26 LMCD1 PLAAT3 IL4I1 RGS1 GNPTAB EPAS1 GPR84 CALD1 GLUL PHLDA1 CYP1B1 IL9 LRRC28 DUSP6 GJB2 NRN1 ADAM19 BCL2A1 ANXA1 IRF8 CLEC2B GADD45A RAB13 PRDM1 DUSP2 SCML4 CD9 CCL3 IL1R1 LGALS1 PLAAT4 HES4 LGALS3BP CXCL13 CA2 IFITM3 CCL4L2 MXD1 PASK ALOX5AP HILPDA REL NFKBIA DNAJB1 RTKN2 ITGA4 HLA-DRA CTLA4 OTUD1 LAG3 ATF3 IL7R IL2 IFIT2 DHRS9 TNFRSF18 STAG3 ANKRD37 LIF CD70 H4C3 ZC3HAV1 TAGAP MT2A CHST12 NAPSA AKR1C3 CXCL10 IFI27 DUSP4 CARD16 ARG2 FUT7 CCL20 RGS2 ETV7 H2AC20 ATP1B1 STAT3 OSM DUSP5 STING1 LTA CCL4 CD59 FTH1 PNOC INPP5F PLK1 KLF6 HARS1 AKAP12 TPRG1 CCL17 HLA-DQB1 IFIT3 CHD2 MFHAS1 SYNE2 PRF1 CITED2 HLA-DPB1 ISG15 MAGEH1 DHRS3 CST7 GADD45B ID3 CAVIN3 BHLHE40 ZFP36 BASP1 IFNG PTGIR CSF2 RCAN2 BIRC3 NSG1 TMEM120A NKG7 HSPA1B TNFRSF4 RRS1 ASPM PLAC8 IL1RN TNF MT1E ANKRD28 FOXP3 ADM TIGIT HLA-DRB5 CDKN3 CD40LG LTB TIMP1 APOD CLIC3 PYHIN1 NMB CCNA1 PTGER4 IGFBP6 PMAIP1 ITM2C CTSL PRG4 SOD2 PALLD SERPINA1 CCL3L3 MDK CXCR6 SPINK2 IFIT1 CALCB PLAUR NAMPT COXFA4L3 DNAJC12 LGMN IL17F CSF1 ACTB INSIG1 FBXO32 GNLY IFNL1 CTSC PTTG1 ID2 TNFRSF1B TNFSF13B HLA-DQA1 BICDL2 IL1R2 GZMB GZMA CXCL8 RGS16 SLC4A7 IL23A MT3 H1-5 CTSH AQP3 MZB1 PIF1 RSAD2 IER3 HSPA1A OASL DHRS2 H1-4 HERC5 S100A2 CASP1 CD69 JMY GADD45G CALHM6 DRC9 MPZL1 ERN1 TNFSF14 GZMH TNFRSF9

Column: 41467_2020_15543_MOESM11_ESM.xlsx-Data_S7_iTreg_pseudotime-Supplementary_Data_7_Pseudotime-associated_genes
Caption: at the beginning of this trajectory expressed high levels of naïve markers (e.g. SELL, CCR**7**)  Supplementary Data 7
Genes (205): HILPDA SESN3 ACTB PTGIR S100A6 MT-CO3 GEM FUT7 LMCD1 FOXP3 HLA-DRB1 SPRY1 IFIT3 RGS16 IGFBP2 CA2 MDK GNG8 BTG2 PLAAT4 GZMB CTSW PMAIP1 KIF14 MAF BHLHE40 IL7R HARS1 ANKRD28 CTSL IFIT1 ATP1B1 LGALS1 DUSP1 DUSP5 CXCL10 IFITM3 CLEC2B BCL2A1 PRG4 RTKN2 GADD45B HOPX CSF2 HSPA5 SLC4A7 CD83 COXFA4L3 ISG15 ZBTB32 CCNB1 CD70 BATF3 ARL6IP1 CARD16 NKG7 RGS2 BEND5 IL9 TNFRSF4 ID2 SPINK2 HERC5 INPP5F LAYN MT-CO2 NRN1 ZFP36 NSG1 PHLDA2 OSM PIF1 SOD2 PLAC8 DNAJB9 IL4I1 HLA-DRB5 RRS1 GLUL H1-0 GPR183 PRF1 DUSP2 LAG3 DUSP6 DEPDC1 TMPRSS6 CYP1B1 DRC9 IL1RN CST7 BCL2L11 GZMH HSPH1 CCL3 FBXO32 LMNA BIRC3 IFNL1 CCL4 FGFBP2 RGS1 ATF3 HLA-DPB1 CD27 TNFRSF1B CD69 CSF1 MT1E TNFSF13B CCL20 KPNA2 NR4A1 PYHIN1 CTSC AREG HLA-DQB1 ID3 GADD45A HES4 IL23A NMB TAGAP PLK1 DHRS2 MT3 TPRG1 ANXA1 PRDM1 ASPM SDF2L1 IL1R1 PLAUR CD9 RSAD2 CITED2 LTA CYSLTR1 GNLY CTLA4 TNFSF14 HSPA1A TIGIT TNF TMEM273 CCL5 GADD45G ICOS CALHM6 CCL17 JMY CD40LG IL17F LRRC28 CAVIN3 TESC NR4A2 MAL PALLD GNRH2 IFI27 PHLDA1 NFKBID LIF H1-5 OTUD1 GZMA CLIC3 ADM ARG2 IL17RB IFNG HLA-DQA1 H1-3 CD96 IL1R2 ZC3HAV1 ADAM19 HLA-DRA TIMP1 G0S2 RAB13 REL EPAS1 PASK OASL SOX4 NAPSA PTGER4 APOD TNFRSF9 IRF8 HSPA1B IER3 H2AC20 MZB1 CTSH DNAJB1 FRMD4B ETV7 ETS2 IGFBP6 IFIT2 IL2 FTH1
